Paper: PMC10242934 (part 3 of 9)
Gene lists read by software from the paper's tables and supplementary files (Rummagene). Names were converted to human gene symbols, whatever the organism studied; row order is not kept.

Column: 12967_2023_4211_MOESM7_ESM.xlsx-MSMB_reg_UMAP_DEG-Cluster_12
Genes (471): AARS1 ACHE ADGRL3 ADGRV1 ADRM1 AKAP9 AKT3 AMER2 ANKIB1 ANP32B ANP32E AP1S2 AP5M1 ARF1 ARF4 ARID4B ARL4D ARL6IP1 ARPC3 ARRDC3 ASNS ASS1 ATF3 ATF4 ATP5F1D ATP5ME ATP5MJ ATP6AP2 ATP6V0E2 ATP6V1H B2M BARHL1 BASP1 BET1 BEX3 BICD1 BIRC5 BLCAP BLOC1S2 BMERB1 BRIX1 BSG BTG1 BUD23 BUD31 C11orf96 C1QTNF4 C1orf35 CA11 CA4 CACNA2D1 CADM1 CADPS CALR CAMTA1 CAPZA2 CBX5 CCDC34 CCNB1 CCNB2 CCND2 CCNL1 CCT6A CDK1 CDK14 CDK6 CDKN2A CDKN2AIP CDKN3 CEBPG CELF1 CENPF CENPW CFAP69 CHGA CIRBP CKS1B CKS2 CLDN12 CLGN CLK1 CLPTM1L CMC1 CNTN4 CNTNAP2 COL27A1 COX6B1 CPE CRABP2 CST3 CTTNBP2 CUL1 CUTA CXXC5 CYCS CYP51A1 DACH1 DBI DCBLD2 DDIT3 DDIT4 DDX18 DDX21 DDX27 DDX55 DEK DGKB DIPK2A DLGAP1 DLX5 DMD DMTF1 DNAJB11 DNAJB6 DNAJB9 DNAJC2 DNAJC3 DNTTIP2 DPY19L2 DPYSL3 DSTN DUT DYNC1I1 DYNC2I1 DYNLL1 DYNLL2 EBPL EGR1 EIF1 EIF2S2 EIF3A EIF3D EIF4A1 EIF4EBP1 EIF4G2 EIF4H EIF5 ELAVL3 EN2 ENC1 EOMES EPRS1 EPS8 ERV3-1 ESF1 ESYT2 EVL EXOC5 FAM133B FAM181B FH FMNL2 FNBP1L FOS FOSB FRMD4B FZD1 GABRA5 GABRB3 GABRG2 GADD45A GADD45G GADD45GIP1 GATAD1 GKAP1 GLCCI1 GLUL GNB3 GNG5 GNL3 GOLGA8B GPC2 GPC6 GPR155 GPX4 GSTP1 GTF2I GTPBP10 GTPBP4 GUK1 H1-10 H2AJ H2AX H4C3 HACD3 HEBP2 HERPUD1 HES6 HEXIM1 HINT1 HLA-A HM13 HMGB1 HMGB2 HNRNPA3 HNRNPAB HNRNPDL HPF1 HSP90AB1 HSP90B1 HSPA1A HSPA5 HSPB1 IFRD1 IGSF21 IMMP1L IMPG2 ING3 INSR KCNB2 KDM1A KHDRBS1 KHDRBS2 KIF1B KLF10 KRIT1 LAPTM4B LHX1 LHX2 LIMCH1 LMNB1 LMO7 LRCH1 LRRC61 LRRN3 LRTM1 LUC7L2 MACF1 MACO1 MAD2L1 MAEA MANF MAP2 MAP4K4 MAPRE2 MAPT MARCKS MCC MDK MFAP4 MGLL MGST3 MKI67 MKRN1 MLLT3 MNS1 MPP4 MRPS6 MSRB2 MT-ND5 MT1F MTERF1 MTHFD2 MYC MYL6 MYO6 NAA15 NAA20 NALF1 NAP1L5 NARS1 NCOR2 NDUFS3 NEDD8 NEFM NEUROD1 NFIA NFIX NICOL1 NME3 NNAT NOAZFP NOP56 NR2F1 NREP NRL NRXN1 NSD2 NSG2 NSRP1 NTF3 NTM NUSAP1 ORAI2 OSER1 P4HB PABPN1 PAFAH1B3 PAK1IP1 PCDH17 PCDH9 PCDHB9 PCLAF PDIA3 PDIA4 PDIA6 PDRG1 PEBP1 PEX1 PFDN5 PGM2L1 PHACTR2 PHGDH PHLDA1 PKIA PKM PNPLA8 POLR2J POLR2L POU2F1 PPIB PPID PPP1R14B PPP2R2B PRC1 PRDX1 PRDX2 PRL PRMT1 PRNP PRP4K PRPF38B PRPF6 PRRC2B PSAP PSAT1 PSIP1 PSMA1 PSMB5 PSMC2 PSMC3 PSMD11 PSPH PTHLH PTMS PTN PTP4A1 PTTG1 PYCR1 RAB1A RAB3IP RAD51AP1 RALA RASGEF1B RASSF8 RBM39 RBM48 RBP1 RCN2 RELN RERE RHEB RIC3 RIMS2 RNASEH2C RNPS1 RO60 RP9 RPH3A RPL27A RPLP2 RPN2 RPRML RPS13 RPS2 RPS26 RPS4Y1 RREB1 RSL1D1 RSRC2 RSRP1 RUNDC3B S100A10 S100A6 SAMD3 SATB1 SBDS SCOC SDAD1 SDF2L1 SEC23B SELENOM SELENOS SEMA3A SEMA3D SERPINF1 SESN2 SET SGK1 SHMT2 SLC3A2 SLC7A14 SLC8A1 SMARCD3 SMC4 SMIM14 SNCA SNRPB2 SON SPOCK1 SPTAN1 SPTBN1 SRI SRP72 SRRM1 SRRM4 SRRT SRSF11 SRSF2 STEAP1 STMN1 STMN2 SURF4 SVBP TAGLN3 TALDO1 TARS1 TAX1BP1 TBCC TBR1 TDRD9 TESC THRA TIGAR TIMM10 TIMM17A TLE5 TMEM108 TMEM192 TMEM237 TMEM243 TMEM91 TMPO TOMM20 TOMM7 TOP2A TPI1 TPX2 TRMT6 TSC22D3 TSHZ1 TSNAX TSPYL2 TTR TUBA1B TUBB TULP1 UBB UBC UBE2C UBE2S UBE2T UCHL1 UQCR11 USP22 VPS29 VPS50 WDR45B XBP1 XRN2 YARS1 YBX1 YPEL2 YPEL3 YWHAB ZEB1 ZNF3 ZNF462 ZNF830 ZNF91 ZWINT

Column: 12967_2023_4211_MOESM7_ESM.xlsx-MSMB_reg_UMAP_DEG-Cluster_13
Genes (590): ACACA ACTB ACTG1 ADD1 AFAP1 AFDN AFF4 AKAP9 AKR1B1 AMER2 ANKIB1 ANKRD12 AP5M1 ARC ARHGAP12 ARHGAP21 ARHGEF12 ARL4D ARL5B ARL6IP1 ARRDC3 ASTN2 ATF3 ATF6B ATF7IP ATN1 ATP5F1A ATP5F1E ATP5IF1 ATP5MC1 ATP5MF ATP5MJ ATP5PF ATP5PO ATP6V0A1 ATP6V0B ATXN7L3B AUTS2 B2M BAG3 BARHL1 BASP1 BCAP31 BET1 BEX3 BHLHE22 BICD1 BIRC5 BLOC1S4 BLTP1 BOD1L1 BPTF BRD1 BRD7 BRI3 BRSK2 BRWD1 BSG BTN2A1 C11orf58 CAB39 CACNA1A CACNG2 CACYBP CADM1 CALM2 CAMK2D CAMSAP2 CAMTA1 CAND1 CASC3 CBX4 CCDC144A CCNB1 CCNB2 CCND2 CCSER1 CD46 CD47 CD63 CDH18 CDH23 CDK17 CDK6 CDV3 CENPF CENPV CENPW CEP170 CEP95 CERK CHD3 CHKA CHLSN CHN2 CHORDC1 CHRM3 CKAP2 CKS1B CLTC CMPK1 CNPY2 CNTNAP2 COPS9 COX17 COX5A COX6B1 COX6C COX7A2 COXFA4 CPE CRABP2 CRACD CSNK1E CSPG5 CSRP2 CST3 CTTNBP2 CUL3 CUTA DACH1 DAD1 DAP DCBLD2 DDIT4 DDX1 DDX17 DGKB DISP3 DLG3 DLGAP1 DNAJA1 DNAJA4 DNAJB1 DPYD DPYSL3 DPYSL4 DTYMK DUSP1 DUSP5 DUT DYNC1I1 DYNLL1 DYNLL2 DYNLT1 ECH1 EDF1 EGR1 EID1 EIF3L EIF4B EIF4G2 EN2 EOMES EPB41 ERBIN ERC1 ERG28 ERGIC3 ERH ESCO1 ESD ESYT2 ETV1 EXPH5 FABP5 FAM107B FAM133B FAM171A2 FAM181B FAM76B FBLN1 FBXO11 FKBP4 FMNL2 FNBP1L FNDC5 FOS FYN G3BP2 GABRG2 GATAD1 GET1 GFAP GGH GLCCI1 GLRX5 GLUL GNAS GNB1 GNB3 GNG4 GNG5 GOLGA8A GOLGA8B GPR155 GRM8 GTF2I H1-10 H2AZ1 H4C3 HACD3 HERC4 HES6 HINT3 HLA-A HMGB1 HMGB2 HMGN2 HMGN3 HNRNPH3 HSP90AA1 HSP90AB1 HSPA1A HSPA1B HSPA4L HSPA5 HSPA6 HSPA8 HSPB1 HSPD1 HSPE1 HSPH1 HTRA1 HUWE1 IER5 IFI27L2 IFRD1 IGFBPL1 IGSF21 IMPG2 ITGB1 JMJD1C JUN JUND KALRN KAT6B KCNA1 KCNB2 KCNH7 KCNH8 KCNIP4 KDM1A KDM2A KDM4B KIAA0232 KIDINS220 KIF1B KIF2A KLF6 KLHL24 KMT2A KMT2C KPNA2 KRIT1 LAPTM4A LAPTM4B LDHB LHX2 LMO4 LMO7 LMX1A LRRN3 LSM5 LTBP3 MACF1 MACROD2 MAD2L1 MAFG MAML3 MAP1B MAP2 MAP3K2 MAP4K4 MAP7D1 MARCHF7 MARCKS MBTPS1 MDK MED13 MEF2A MESD MFAP4 MGAT5 MIB1 MIF MIS18BP1 MKI67 MLLT11 MLLT3 MLLT6 MOB1B MON2 MPP3 MPRIP MRPL55 MSL1 MT-ATP6 MT-ATP8 MT-ND3 MT-ND4L MTERF1 MXD1 MXD4 MYL6 MYO10 MYT1 MYT1L MZT2B N4BP2 NALF1 NCAM1 NCK2 NCKAP5 NCOR2 NDUFA3 NDUFB1 NDUFB7 NDUFB9 NELFE NF1 NFIA NFIX NKRF NKTR NPAS4 NPEPPS NPR3 NR2F1 NR4A1 NR4A2 NRIP1 NRL NSD2 NSG2 NUDT4 NUFIP2 NUMA1 NUP50 NUSAP1 NXPH1 ODC1 PAFAH1B1 PANK3 PAPOLA PAXBP1 PCDH17 PCDH9 PCDHA10 PCDHB9 PCMTD1 PCNA PDCD7 PDE1C PDE4D PDS5B PET100 PEX1 PEX5L PIBF1 PIK3CA PIK3R1 PIP4K2B PKIA PKM PLEKHH3 PLPPR3 PLPPR4 PNMA1 POLR2B POLR2I POLR2J3 POLR2L POMP POU2F1 PPDPF PPM1L PPP1R14B PPP2R1A PPP2R2B PPP3CA PRAME PRC1 PRDM2 PRDM8 PRDX1 PREPL PRKAR1A PRKAR2B PRL PRMT1 PRP4K PRRC2B PSIP1 PSMA4 PSMA7 PSMB5 PSMB7 PTBP2 PTMS PTN PTOV1 PTP4A1 PTPN11 PTTG1 PURA R3HDM2 RAB2A RABAC1 RAC1 RALYL RANBP1 RAPGEF1 RASSF8 RB1 RBM24 RBM48 RBP1 RBX1 RELN RERE RGS12 RHBDD2 RHOB RIC3 RND3 RNF187 ROCK2 ROMO1 RPGRIP1 RPH3A RPL10 RPL13A RPL15 RPL21 RPL27A RPL35 RPL36 RPL4 RPL41 RPL7 RPL8 RPN2 RPS15 RPS17 RPS4X RPS6 RPS6KB1 RTN1 RUFY3 RUVBL2 RYK SCARB2 SEC62 SEMA3A SENP7 SERF2 SERPINH1 SETBP1 SETD2 SF3B5 SFPQ SH3BP5 SH3PXD2A SLAIN2 SLC16A7 SLC39A3 SLC4A7 SLC5A3 SLC7A14 SLIRP SMARCA5 SMARCAD1 SMC4 SMG1 SMOC1 SMURF2 SNCAIP SNRPB SNRPE SOCS7 SOS1 SOS2 SOX11 SPAG9 SPCS1 SPECC1 SPEN SPIN1 SPIRE1 SPOCK1 SPTAN1 SPTSSA SRI SRM SRRM2 ST18 STAT3 STAT5B STMN2 STXBP1 SULF1 SYNE2 TAF11 TAF1D TANC1 TBC1D9 TBCB TCP1 TET1 TEX30 THAP12 THRA TLE1 TLK2 TM2D3 TMA7 TMED9 TMEM132B TMEM14A TMEM158 TMEM230 TMEM258 TMEM50A TMPO TMSB10 TMSB4X TMTC2 TNIK TOB1 TOP2A TOP2B TP53BP2 TPT1 TRIM24 TRIO TRIP12 TRMT9B TSPAN13 TSPAN3 TSPYL2 TTC3 TUBA1B TUBB TUBG1 TUT4 TXN TXNIP UBE2C UBE2M UBE2Z UBL5 UBTF ULK2 UNCX UQCR11 UQCRFS1 UQCRQ URI1 USP15 USP22 USP46 VAMP2 VCAN VEGFB VPS13C WSB1 WSB2 YPEL2 YWHAB YWHAH ZBTB10 ZBTB18 ZCCHC14 ZDHHC17 ZDHHC22 ZEB1 ZFAND2A ZMIZ1 ZMYM4 ZMYND11 ZNF148 ZNF579 ZNF608 ZNF638 ZNF704 ZNF721 ZNF91 ZNF92 ZNRF1

Column: 12967_2023_4211_MOESM7_ESM.xlsx-MSMB_reg_UMAP_DEG-Cluster_14
Genes (2493): A2M AASDH ABCD4 ABHD14A ABI1 ABI3 ABL2 ABR ABRACL ABTB1 ACADM ACP1 ACSL1 ACSL4 ACTB ACTG1 ACTL6A ACTL6B ACTN1 ACTR10 ACTR2 ACTR3 ACYP1 ADA2 ADAM17 ADAM28 ADAM9 ADAP2 ADCY1 ADGRE2 ADGRE5 ADGRG1 ADGRL3 ADGRV1 ADH5 ADISSP ADM AFDN AGFG1 AGPAT2 AGTRAP AHDC1 AHI1 AHNAK AHR AIF1 AK1 AK6 AKAP13 AKAP8L AKAP9 AKT3 ALCAM ALDH2 ALDH7A1 ALKBH4 ALKBH7 ALOX5 ALOX5AP AMER2 ANAPC11 ANAPC13 ANAPC16 ANAPC5 ANKH ANKIB1 ANKRD11 ANKRD26 ANKRD28 ANKRD44 ANKRD46 ANKS3 ANP32E ANXA1 ANXA11 ANXA2 ANXA4 ANXA5 ANXA7 AOAH AP1B1 AP1S1 AP1S2 AP2B1 AP2M1 AP3S1 AP5M1 APBA2 APBB1IP APEX1 APLP1 APLP2 APOC1 APOE APP APRT AREG ARF1 ARF6 ARFGAP3 ARFGEF1 ARGLU1 ARHGAP22 ARHGAP24 ARHGAP26 ARHGAP27 ARHGAP30 ARHGAP31 ARHGAP4 ARHGAP45 ARHGAP5 ARHGDIB ARHGEF1 ARHGEF12 ARHGEF40 ARHGEF6 ARHGEF9 ARID4A ARID4B ARID5A ARK2C ARL16 ARL3 ARL4A ARL4C ARL4D ARL6IP1 ARL8B ARMC1 ARMCX1 ARMH4 ARPC1A ARPC1B ARPC2 ARPC3 ARPC4 ARPC5 ARPP19 ARRB2 ARRDC1 ARRDC2 ASAH1 ASB8 ASF1A ASNS ASPHD1 ASRGL1 ASTN2 ATAD5 ATAT1 ATF3 ATF4 ATF5 ATF6B ATF7IP2 ATG16L2 ATL1 ATP13A3 ATP1A1 ATP1A3 ATP1B1 ATP1B2 ATP1B3 ATP5F1A ATP5F1B ATP5IF1 ATP5MC1 ATP5MC3 ATP5ME ATP5MF ATP5MJ ATP5PD ATP5PF ATP5PO ATP6AP2 ATP6V0B ATP6V0E1 ATP6V0E2 ATP6V1B2 ATP6V1G1 ATP6V1G2 ATP9A ATPAF1 ATRX ATXN10 ATXN7L3B AUTS2 AXL B2M B3GALNT2 B3GNT5 B4GALT1 B4GAT1 BACH1 BAD BAG3 BAIAP2 BANF1 BARHL1 BAX BAZ1A BAZ2B BBS4 BCAR3 BCAT1 BCL2 BCL2A1 BCL6 BCL7A BCLAF1 BEND5 BEX1 BEX2 BEX3 BEX4 BHLHE22 BHLHE40 BHLHE41 BICD1 BID BIN1 BIN2 BIRC5 BLVRB BMERB1 BMI1 BMP2K BNIP2 BNIP3 BOD1 BPGM BPHL BPTF BRCA1 BRD3 BRD8 BRI3 BSDC1 BSG BST2 BTF3L4 BTG1 BTG2 BUB3 BUD31 C11orf58 C12orf57 C12orf76 C17orf75 C19orf38 C19orf53 C19orf81 C1QA C1QB C1QC C1QTNF4 C1orf122 C1orf162 C1orf54 C3 C3AR1 C5AR1 C5orf24 CA11 CA4 CACNA2D1 CADM1 CADM3 CADPS CALCOCO1 CALD1 CALHM6 CALM1 CALM2 CALM3 CAMK1 CAMK2B CAMK2N1 CAMLG CAMTA1 CAP1 CAPG CAPZA1 CAPZB CARD16 CARD19 CARHSP1 CASC3 CASP1 CASP4 CAST CAT CBFB CBLN1 CBX1 CBX3 CBX5 CBY1 CCDC124 CCDC14 CCDC167 CCDC28B CCDC34 CCDC43 CCDC66 CCDC69 CCDC88A CCDC90B CCL2 CCL3 CCL3L3 CCL4 CCL4L2 CCNB1 CCNB2 CCND1 CCND2 CCND3 CCNG1 CCNG2 CCNH CCNI CCNL1 CCP110 CCR1 CCT2 CCT3 CCT7 CCT8 CD14 CD163 CD164 CD1D CD200 CD24 CD300A CD302 CD320 CD33 CD36 CD37 CD4 CD44 CD48 CD52 CD53 CD55 CD58 CD63 CD68 CD69 CD74 CD81 CD83 CD84 CD86 CD9 CD93 CD99 CDC42BPA CDC42EP3 CDC42SE1 CDH18 CDH2 CDK14 CDK4 CDK5R1 CDK6 CDKN1A CDKN1B CDKN2C CDKN3 CDO1 CDV3 CEBPA CEBPB CEBPD CELF1 CELF2 CELF4 CENPF CENPV CEP15 CEP57 CEP70 CEP78 CEP97 CETN2 CETN3 CFAP20 CFAP298 CFAP36 CFAP97 CFD CFDP1 CFL2 CFLAR CFP CGGBP1 CH25H CHCHD10 CHCHD2 CHCHD7 CHD1 CHD4 CHD6 CHD7 CHD9 CHGA CHGB CHL1 CHLSN CHMP2A CHMP5 CHN2 CHPT1 CHRM3 CHST11 CIAO2B CIB1 CIBAR1 CILK1 CIRBP CIRSR CISD1 CKAP2 CKB CKLF CLEC10A CLEC12A CLEC2B CLEC4A CLEC4E CLEC5A CLEC7A CLGN CLIC1 CLIP3 CLN8 CLSPN CLTB CMC1 CMIP CMSS1 CMTM3 CMTM6 CMTM7 CNBP CNDP2 CNN2 CNN3 CNOT4 CNOT7 CNPY2 CNPY3 CNRIP1 CNTN1 CNTNAP2 COA3 COA8 COIL COL27A1 COLGALT1 COMMD2 COMMD3 COPRS COPS6 COPS8 COPS9 COPZ1 COQ4 CORO1A CORO1B CORO1C COTL1 COX11 COX20 COX5A COX5B COX6A1 COX6C COX7A2 COX7A2L COX7C COX8A COXFA4 COXFA4L3 CPE CPLANE1 CPLX3 CPM CPPED1 CPVL CRABP2 CRBN CREG1 CREM CRIP2 CRIPT CRMP1 CROT CRTAP CSF1 CSF1R CSF2RA CSF3R CSGALNACT1 CSGALNACT2 CSNK1D CSNK1E CSNK2B CSPG5 CSRNP1 CSRNP3 CSRP2 CST3 CSTA CSTB CSTF3 CTDSP1 CTSA CTSB CTSC CTSD CTSF CTSH CTSL CTSS CTSZ CTTN CTTNBP2NL CTXN1 CUEDC2 CUTA CWC27 CX3CR1 CXADR CXCL16 CXCL8 CXCR4 CXXC4 CXXC5 CYBA CYBB CYFIP1 CYRIA CYRIB CYTH4 CYTIP DAAM1 DAB1 DAB2 DACH1 DAGLB DAZAP2 DBN1 DCAF7 DCBLD2 DCTN2 DCTN3 DCX DDAH2 DDIT3 DDIT4 DDX1 DDX18 DDX21 DDX24 DDX31 DDX3X DDX3Y DDX46 DDX5 DDX52 DDX60L DEK DENND2B DENND5A DENND5B DGKB DHPS DHRS4L2 DHRS9 DIAPH2 DLGAP1 DMD DNAAF2 DNAAF4 DNAJA4 DNAJB1 DNAJB6 DNAJC7 DNAJC8 DNAL1 DNMT1 DNMT3A DNTTIP2 DOCK10 DOCK11 DOCK2 DOCK4 DOCK8 DOK2 DOK3 DOK6 DOT1L DPP7 DPY30 DPYSL3 DPYSL4 DRAM1 DRAM2 DRAXIN DSE DST DSTN DTD1 DTX3 DUSP1 DUSP2 DUSP23 DUSP6 DUT DYNC1I1 DYNC1I2 DYNC1LI2 DYNC2I1 DYNC2I2 DYNLL1 DYNLRB1 DYNLT1 DYNLT2B DZIP3 EAPP EBF1 EBNA1BP2 EBPL ECH1 EDEM1 EDF1 EDIL3 EEF1B2 EEF1D EEF2 EFHC1 EFHD2 EFNB1 EGR2 EGR3 EHD4 EHMT2 EI24 EID1 EID2B EIF1 EIF1B EIF3A EIF3L EIF3M EIF4A1 EIF4A2 EIF5B ELAVL2 ELAVL3 ELF1 ELK3 ELL2 ELMO1 ELOB ELOVL4 EMB EMC4 EMC9 EMILIN2 EML4 EMP1 EMP3 EN2 ENAH ENC1 ENDOV ENG ENO1 ENO2 ENTPD1 EOMES EPB41 EPB41L2 EPHA8 EPM2AIP1 EPN2 EPRS1 EPS8 ERC1 EREG ERG28 ERGIC3 ERH ERI3 ERLEC1 ERV3-1 ESD ESF1 ESRRG ESYT2 ETF1 ETFRF1 ETS2 ETV1 ETV6 EVI2A EVI2B EXOC5 EXOC7 EXPH5 EXTL2 EYS EZH2 FAM133A FAM161A FAM177A1 FAM181B FAM222B FAM229B FAM241B FANCL FBLN1 FBP1 FBRS FBXO21 FBXO3 FCAR FCER1A FCER1G FCGBP FCGR1A FCGR2A FCGR2B FCGR3A FCGRT FCN1 FDX1 FERMT3 FEZ2 FGD2 FGD4 FGL2 FGR FHL3 FHOD1 FILIP1L FIS1 FKBP1A FKBP2 FKBP3 FKBP4 FKBP5 FLI1 FLNA FLRT3 FLT1 FLYWCH2 FMN1 FMNL1 FMNL3 FN1 FNBP1L FNDC5 FNIP1 FNIP2 FOLR2 FOS FOSB FOSL2 FOXN3 FPR1 FRMD4A FSCN1 FSD1L FSTL5 FTH1 FTL FUNDC2 FUOM FXYD5 FXYD6 FYB1 FYN FYRD1 FZD3 G0S2 G2E3 G3BP1 GAA GABARAPL1 GABARAPL2 GABRA5 GABRB3 GABRG2 GADD45B GADD45G GADD45GIP1 GAPT GBP2 GCA GCSH GDAP1 GDAP1L1 GDF11 GDI1 GDI2 GET1 GGH GIMAP4 GINS2 GK GKAP1 GLCCI1 GLDN GLIPR1 GLIPR2 GLRX GLS GLUD1 GLUL GMCL1 GMFG GMNN GNA13 GNA15 GNAI2 GNAO1 GNAQ GNB3 GNB4 GNB5 GNG4 GOLGA8A GOLGA8B GOLM1 GPANK1 GPAT3 GPATCH8 GPBP1 GPC2 GPC6 GPCPD1 GPM6A GPM6B GPR132 GPR155 GPR183 GPR34 GPR84 GPRIN3 GPS1 GPSM3 GPX1 GRB2 GRIA2 GRK4 GRM8 GRN GSE1 GSN GSTA4 GSTK1 GSTO1 GTF2A2 GTF2H5 GTF2I GTF3C4 GTF3C6 GTPBP10 GYPC H1-10 H2AC25 H2AZ1 H2AZ2 H3-3A H3-3B H4C3 HACD3 HACD4 HAVCR2 HBEGF HCK HCLS1 HCST HDAC2 HDDC2 HDGF HERC2 HERPUD1 HES6 HEXB HIF1A HILPDA HINT1 HIPK3 HIVEP3 HLA-A HLA-B HLA-C HLA-DMA HLA-DMB HLA-DPA1 HLA-DPB1 HLA-DQA1 HLA-DQA2 HLA-DQB1 HLA-DQB2 HLA-DRA HLA-DRB1 HLA-DRB5 HLA-E HLA-F HLTF HMGB1 HMGB2 HMGB3 HMGN1 HMGN2 HMGN3 HMGN5 HMOX1 HNMT HNRNPA0 HNRNPA1 HNRNPA2B1 HNRNPC HNRNPD HNRNPH1 HNRNPH3 HNRNPK HNRNPM HNRNPR HOOK2 HP1BP3 HPCA HPF1 HPGDS HSBP1 HSD17B11 HSF2 HSPA1A HSPA1B HSPA5 HSPA6 HSPA8 HSPBP1 HSPH1 HTATIP2 HTATSF1 HTRA1 HYLS1 ICAM1 ICAM3 ID2 IDH3B IDI1 IDS IER3 IER3IP1 IER5 IER5L IFI16 IFI27L1 IFI30 IFI35 IFI44L IFI6 IFITM2 IFITM3 IFNGR1 IFNGR2 IFRD1 IFT22 IFT27 IFT38 IFT43 IFT81 IGDCC3 IGSF21 IGSF6 IK IKZF1 IL10RA IL10RB IL13RA1 IL17RA IL18 IL1A IL1B IL1R2 IL1RAP IL1RN IL27RA IL4I1 IL4R IL6R IL6ST ILF2 ILF3 IMMP1L IMP3 IMPG2 ING4 INPP5D INSIG1 INSM1 INTU IP6K2 IPCEF1 IPO7 IQGAP1 IRAK1 IRAK2 IRAK3 IRF1 IRF8 IRS2 ISG15 ISG20 ISYNA1 ITGA5 ITGAM ITGAV ITGAX ITGB2 ITM2B ITPR2 ITPRIP ITSN1 ITSN2 JADE1 JAK2 JAML JDP2 JKAMP JMJD1C JPT1 JUN JUNB JUND JUP KALRN KAT6B KCNA1 KCNA5 KCNB2 KCNIP4 KCTD12 KDM1A KDM5B KDM6B KHDRBS1 KHDRBS2 KHDRBS3 KIAA1586 KIDINS220 KIF1A KIF1B KIF21A KIF3A KIF3B KIF5B KIF5C KIFAP3 KLC1 KLF10 KLF12 KLF2 KLF3 KLF4 KLF6 KLHDC2 KLHDC3 KLHDC8A KLHL23 KLHL28 KLHL6 KLHL7 KMT2A KMT2E KMT5B KNOP1 KRIT1 KRT10 KYNU LACTB LAIR1 LAMP1 LAMTOR4 LAMTOR5 LAP3 LAPTM4B LAPTM5 LARS1 LAT2 LCMT1 LCP1 LCP2 LEMD1 LGALS1 LGALS3 LGALS3BP LGALS9 LGMN LHFPL2 LHFPL6 LHX1 LHX2 LHX4 LILRA2 LILRB1 LILRB3 LILRB4 LIMD2 LIMS1 LIPA LITAF LMAN1 LMNA LMNB1 LMO2 LMO7 LPAR6 LPCAT2 LPL LPP LRATD1 LRMDA LRRC25 LRRC8C LRRFIP1 LRRK2 LRRN1 LRRN3 LSM14A LSM2 LSM3 LSM4 LSM5 LSM7 LSP1 LST1 LTA4H LTBR LTC4S LUC7L LUC7L3 LUZP1 LY6E LY86 LY96 LYL1 LYN LYRM2 LYZ M6PR MAB21L1 MACO1 MACROD2 MACROH2A2 MAD2L1 MAD2L2 MAFB MAFF MAFG MAGED1 MAGED2 MAGEF1 MAGEH1 MAGI1 MAGT1 MAK MAL2 MALT1 MAN1A1 MANBA MANBAL MAP1B MAP1LC3A MAP2 MAP2K3 MAP3K13 MAP3K2 MAP3K8 MAP4K3 MAP9 MAPDA MAPK6 MAPK8 MAPKAPK2 MAPKAPK3 MAPRE2 MAPT MARCHF1 MARCHF6 MARCKS MARCKSL1 MAT2A MBD2 MBIP MBNL1 MBOAT2 MBOAT7 MBP MCC MCL1 MCM3 MCM7 MCRIP2 MCUB MDH1 MDK MEA1 MEAF6 MED19 MED21 MED7 MEF2A MEF2C MESP1 MEST METAP2 METRNL METTL5 MEX3A MFAP1 MFAP2 MFAP4 MFSD1 MFSD12 MGAT1 MGAT4A MGST1 MGST2 MICAL1 MICU1 MID1IP1 MIF MIMS2 MITF MLF2 MLLT11 MLLT3 MNAT1 MNDA MNS1 MOB1A MOK MORF4L1 MORF4L2 MORN2 MPEG1 MPHOSPH8 MPLKIP MPP1 MPP3 MPP4 MRFAP1 MRFAP1L1 MRPL27 MRPL32 MRPL36 MRPL42 MRPL51 MRPL55 MRPL57 MRPL58 MRPS21 MRPS23 MRPS26 MRPS6 MS4A4A MS4A6A MS4A7 MSH2 MSI1 MSI2 MSN MSR1 MSRB2 MT-ATP6 MT-ATP8 MT-CO1 MT-CYB MT-ND1 MT-ND2 MT-ND5 MT1F MT2A MTCL2 MTERF1 MTERF2 MTF2 MTHFD2 MTHFR MTMR14 MTMR4 MTRES1 MTRFR MTUS1 MTX2 MXD1 MXI1 MYADM MYEF2 MYG1 MYH10 MYH9 MYL12A MYL6 MYL6B MYLIP MYO10 MYO1F MYO6 MYO9B MYOF MYT1 MYT1L MZT1 MZT2B N4BP2L2 NAAA NABP1 NAGA NAIP NALF1 NAMPT NAP1L3 NAP1L4 NAPB NAPRT NARF NARS1 NASP NBEA NBR1 NCAM1 NCBP2 NCF1 NCF2 NCF4 NCKAP1 NCKAP1L NCOA3 NCOR2 NDEL1 NDFIP1 NDN NDUFA11 NDUFA12 NDUFA3 NDUFA5 NDUFA8 NDUFAB1 NDUFAF3 NDUFAF5 NDUFAF8 NDUFB10 NDUFB11 NDUFB2 NDUFB4 NDUFB6 NDUFB7 NDUFB9 NDUFC2 NDUFS2 NDUFS3 NDUFS4 NDUFS5 NDUFS6 NECTIN2 NEDD8 NEDD9 NELFE NELL2 NEU1 NEUROD1 NEUROD2 NEUROG1 NFAT5 NFATC1 NFE2L2 NFIA NFIB NFIL3 NFIX NFKB1 NFKB2 NFKBIA NFKBID NFKBIZ NFYB NHP2 NICOL1 NINJ1 NKTR NLRP3 NME1 NME7 NMI NNAT NONO NOVA1 NPC2 NPEPPS NPL NPR3 NR2F1 NR2F2 NR3C1 NR4A1 NR4A2 NR4A3 NRCAM NREP NRIP3 NRL NRN1 NRP2 NRXN1 NSD1 NSD2 NSD3 NSG2 NSRP1 NT5C3B NTM NUCB2 NUCKS1 NUDCD2 NUDT16 NUDT4 NUMB NUP214 NUSAP1 OAS1 OAZ1 OCIAD1 OCIAD2 ODC1 ODF2L OGA OGFRL1 OLA1 OLFM1 OLFML3 OLR1 ONECUT2 ORAI2 OSCAR OSM OSTF1 OTUD1 OTULINL OTX2 P2RX4 P2RX7 P2RY13 P4HA1 P4HTM PA2G4 PABPC1 PABPC4 PABPN1 PADI2 PAFAH1B2 PAFAH1B3 PAG1 PAIP1 PAIP2 PAK1 PALD1 PARK7 PARP1 PARP14 PARP2 PARP6 PARVB PARVG PATJ PBRM1 PBX1 PCBP1 PCBP2 PCBP4 PCDH17 PCDH9 PCDHB5 PCDHB9 PCGF2 PCGF5 PCLAF PCLO PCM1 PCMT1 PCMTD1 PCMTD2 PCNA PCSK1N PDAP1 PDCL PDE1C PDE3B PDE4B PDE4DIP PDGFA PDGFB PDPN PDRG1 PDS5B PDXK PDZD11 PEAK1 PEBP1 PECAM1 PEG10 PELI1 PER1 PET100 PEX1 PEX5L PFDN2 PFDN4 PFKFB3 PFN1 PFN2 PGAP1 PGM2L1 PGRMC1 PGRMC2 PHACTR1 PHACTR2 PHAX PHB1 PHF11 PHF14 PHIP PHLDA2 PHPT1 PHYHIPL PIAS1 PICALM PIGF PIK3AP1 PIK3R1 PILRA PIM3 PIN1 PIN4 PJA1 PKIA PKIB PKIG PKM PLA2G12A PLAAT3 PLAAT4 PLAC8 PLAGL1 PLAU PLAUR PLBD1 PLCB2 PLD4 PLEC PLEK PLEKHA2 PLEKHM2 PLEKHO1 PLEKHO2 PLIN2 PLIN3 PLK3 PLP2 PLPPR4 PLSCR1 PLXDC2 PLXNA2 PLXNB2 PLXNC1 PMAIP1 PMEPA1 PNISR PNMA1 PNN PNP PNRC1 PODXL2 POLD2 POLDIP2 POLE4 POLR2C POLR2F POLR2I POLR2J POLR2J3 POLR2K POP7 POU2F1 POU2F2 PPARG PPDPF PPFIA2 PPIA PPIF PPIG PPM1D PPM1G PPP1CC PPP1R15A PPP1R15B PPP1R18 PPP1R9A PPP2R1A PPP2R2B PPP2R5E PPT1 PRAM1 PRC1 PRDM1 PRDX1 PRDX2 PRDX5 PRELID1 PREPL PREX1 PRKAR2B PRKCB PRKCD PRKRA PRKX PRL PRMT1 PRMT9 PRPF6 PRR13 PRR4 PRRT2 PRXL2A PRXL2C PSAP PSIP1 PSMA4 PSMB1 PSMB5 PSMB7 PSMB8 PSMB9 PSMC5 PSMD11 PSMD12 PSMD14 PSMD3 PSMD4 PSMD8 PSME1 PSME2 PSTPIP2 PTAFR PTBP2 PTGER4 PTGR1 PTGR3 PTHLH PTK2 PTMA PTMS PTN PTOV1 PTP4A2 PTP4A3 PTPN1 PTPN18 PTPN4 PTPN6 PTPRC PTPRE PTPRO PTPRS PTS PTTG1 PXDC1 PYCARD QDPR QKI QPCT QSOX1 RAB11B RAB11FIP1 RAB13 RAB14 RAB18 RAB20 RAB21 RAB27A RAB29 RAB31 RAB32 RAB3A RAB3IP RAC1 RAC2 RAC3 RAD21 RAD23B RALBP1 RALGPS2 RALYL RAMP2 RANBP1 RANBP2 RAP1A RAP1B RAP2B RAPGEF2 RAPH1 RARS2 RASGEF1B RASGRP3 RASSF2 RASSF3 RASSF4 RASSF5 RBBP4 RBBP7 RBFOX1 RBFOX2 RBM25 RBM3 RBM39 RBM47 RBM48 RBM4B RBMS1 RBMX RBP1 RBP7 RBX1 RCC2 RCHY1 RCN2 RCSD1 RDH11 RDX REEP5 REL RELB RELN RELT RERE REST REV3L RGCC RGS1 RGS10 RGS16 RGS17 RGS18 RGS19 RGS2 RHBDD2 RHBDF2 RHNO1 RHOA RHOB RHOBTB3 RHOC RHOG RHOQ RIC3 RILP RILPL2 RIMS2 RIN3 RIOK3 RIPOR2 RIT1 RNASE2 RNASE6 RNASEH2A RNASET2 RNF11 RNF13 RNF130 RNF144B RNF149 RNF213 RNF5 RNF8 RNH1 RNPEPL1 RO60 ROCK1 ROGDI ROMO1 RORA RPAIN RPGRIP1 RPH3A RPL11 RPL13 RPL18A RPL22L1 RPL24 RPL26 RPL26L1 RPL28 RPL30 RPL37A RPL38 RPL7L1 RPLP1 RPRML RPS2 RPS24 RPS5 RPS6KA1 RPS6KA3 RPS6KA4 RPS6KA5 RPS6KL1 RPS7 RPS9 RRAD RRAGA RRP12 RSBN1 RSBN1L RSF1 RSL24D1 RSPO3 RSRC1 RSRC2 RTF1 RTL8A RTN1 RTN3 RUFY3 RUNDC3A RUNDC3B RUNX1 RUNX1T1 RUVBL1 RUVBL2 RWDD1 RWDD4 RXRA S100A10 S100A11 S100A12 S100A4 S100A6 S100A8 S100A9 SAMD3 SAMHD1 SAMSN1 SAP18 SAP30 SASH3 SAT1 SATB1 SBK1 SCAI SCAMP2 SCAPER SCCPDH SCD5 SCG3 SCIMP SCIN SCMH1 SCO2 SCOC SCPEP1 SDCBP SDCCAG8 SDR39U1 SDS SEC11A SEC11C SEC61G SEC62 SEC63 SELENOW SELL SELPLG SEMA3A SEPTIN11 SEPTIN7 SERF2 SERINC1 SERP1 SERPINA1 SERPINB1 SERPINB9 SERTAD1 SESTD1 SET SETBP1 SETD5 SEZ6 SEZ6L SEZ6L2 SF3B2 SF3B5 SF3B6 SFT2D1 SFXN1 SGCB SGCE SGK1 SH2B3 SH3BGRL SH3BGRL3 SH3BP1 SH3BP2 SH3BP5 SH3GL2 SH3GL3 SH3GLB1 SH3KBP1 SH3PXD2A SH3TC1 SHKBP1 SHPRH SHTN1 SIAH1 SIGIRR SIGLEC10 SINHCAF SIPA1 SIPA1L1 SIRPA SIVA1 SKA2 SKAP2 SKI SKIL SKP1 SLA SLC11A1 SLC11A2 SLC12A2 SLC12A5 SLC15A3 SLC16A3 SLC17A7 SLC1A3 SLC22A17 SLC25A36 SLC25A37 SLC25A4 SLC29A4 SLC2A3 SLC2A5 SLC30A9 SLC31A2 SLC35B4 SLC38A2 SLC39A1 SLC39A6 SLC3A2 SLC43A2 SLC43A3 SLC66A3 SLC7A14 SLC7A5 SLC7A7 SLC8B1 SLC9A9 SLCO2B1 SLIRP SMAD1 SMAD5 SMAP2 SMARCA4 SMARCB1 SMARCC1 SMARCC2 SMARCD1 SMARCD3 SMARCE1 SMC1A SMC3 SMC5 SMCO4 SMG1 SMIM14 SMIM26 SMIM8 SMOC1 SMS SNAP23 SNAP25 SNAP47 SNAPC3 SNCAIP SNF8 SNRNP200 SNRNP27 SNRNP35 SNRPB2 SNRPC SNRPD1 SNRPD2 SNRPE SNRPF SNRPG SNRPN SNTB2 SNU13 SNW1 SNX10 SNX3 SNX9 SOAT1 SOBP SOCS3 SOCS6 SOD1 SOD2 SON SORL1 SOX11 SOX4 SP100 SPAG16 SPATA13 SPATA2L SPATS2 SPATS2L SPCS2 SPCS3 SPHK1 SPI1 SPIN1 SPINT2 SPN SPOCK1 SPOP SPP1 SPPL2A SPRED1 SPRY2 SPRYD7 SPTAN1 SPTBN1 SPTLC2 SQOR SQSTM1 SREK1 SREK1IP1 SRGAP1 SRGAP2 SRGAP3 SRGN SRP14 SRP9 SRPK1 SRPK2 SRRM3 SRRM4 SRSF1 SRSF10 SRSF11 SSB SSBP3 SSR3 SSTR2 SSX2IP ST13 ST18 ST3GAL6 ST6GAL1 ST8SIA4 STAB1 STARD4 STAT6 STING1 STK10 STK17A STK17B STK38L STK4 STK40 STMN1 STMN2 STMN3 STMP1 STOML2 STOX2 STRADB STRAP STX11 STX4 STXBP1 STXBP2 STXBP3 SUDS3 SUMO1 SUMO2 SUN1 SUPT16H SUSD3 SVBP SWAP70 SYK SYNC SYNE2 SYNGR2 SYNJ2BP SYNRG SYP SYPL1 SYT14 SYT4 TAB2 TACC1 TAF11 TAF15 TAF1D TAF7 TAFA4 TAGAP TAGLN2 TALDO1 TAMALIN TAOK1 TAPBP TARS3 TASL TBCA TBCB TBCC TBL1XR1 TBR1 TBXAS1 TCAF1 TCEA1 TCEA2 TCEAL2 TCEAL3 TCEAL4 TCEAL5 TCEAL7 TCEAL8 TCEAL9 TCF4 TCIRG1 TCP1 TDG TDRD9 TECR TENT5A TERF1 TERF2IP TET1 TET2 TFDP2 TFEC TFG TFRC TGFB1 TGFBI TGFBR1 TGFBR2 TGIF1 TGOLN2 THBS1 THEMIS2 THOC3 THOC7 THRA TIA1 TIGAR TIMM13 TIMM8B TIMM9 TIMP1 TIMP2 TIPARP TIPE3 TJP1 TKT TLCD3B TLE1 TLE2 TLE4 TLE5 TLN1 TLNRD1 TLR2 TM2D3 TM6SF1 TM9SF3 TMA7 TMBIM1 TMBIM4 TMBIM6 TMC6 TMCO1 TMED2 TMED4 TMED5 TMEM107 TMEM108 TMEM109 TMEM11 TMEM123 TMEM132B TMEM14A TMEM156 TMEM160 TMEM176B TMEM230 TMEM237 TMEM258 TMEM35A TMEM59 TMEM65 TMEM70 TMEM9 TMEM91 TMEM97 TMEM98 TMIGD3 TMSB10 TMSB15A TMSB4X TMT1A TMTC2 TMTC4 TNF TNFAIP2 TNFAIP3 TNFAIP8 TNFRSF12A TNFRSF1A TNFRSF1B TNFSF10 TNFSF13B TNIK TNIP1 TNRC6B TNRC6C TOM1 TOP2A TOP2B TOR4A TP53BP1 TPGS2 TPI1 TPM1 TPM3 TPM4 TPP1 TPR TPST2 TPT1 TRABD TRAF3IP3 TRAM1 TRAPPC1 TRAPPC10 TRAPPC4 TREM1 TREM2 TRIB1 TRIM22 TRIM36 TRIM38 TRIM9 TRIR TRMT112 TRPM3 TSC22D1 TSC22D2 TSC22D3 TSG101 TSHZ1 TSHZ3 TSPAN13 TSPAN14 TSPAN3 TSPAN5 TSPAN7 TSPO TSPYL4 TTC14 TTC3 TTC5 TTC7A TTLL7 TTR TUBA1A TUBA1B TUBB TUBB2A TUBB2B TUBB4B TUBG1 TUFM TULP1 TULP3 TULP4 TUSC3 TUT4 TUT7 TWF2 TXNL1 TYMP TYROBP U2SURP UBAC2 UBB UBC UBE2B UBE2C UBE2D3 UBE2E3 UBE2J1 UBE2N UBE2S UBE2T UBE2V2 UBE3A UBL3 UBL5 UBTF UBXN4 UCHL1 UCP2 UNC119 UNC5D UNC93B1 UNCX UNG UPF3A UPF3B UPP1 UQCC2 UQCC3 UQCC6 UQCR10 UQCR11 UQCRH UQCRQ USP1 USP11 USP12 USP15 USP22 USP53 UTRN VAMP2 VAMP3 VAMP5 VAMP8 VASH1 VASH2 VASP VBP1 VCAN VCF1 VDAC3 VEZF1 VGLL4 VIM VMO1 VMP1 VPS13C VPS45 VPS72 VSIG4 VSIR VSTM2A WAS WASF1 WASF2 WASF3 WASHC4 WBP11 WBP4 WDR1 WDR18 WDR54 WDR73 WDR83OS WIPF1 WNK3 WSB1 XAF1 XBP1 XRCC5 XRCC6 XRRA1 XTBD1 YAE1 YBX1 YBX3 YEATS4 YIPF3 YPEL1 YPEL2 YTHDC1 YTHDF2 YWHAE YWHAH YWHAQ ZBTB1 ZBTB18 ZBTB20 ZBTB38 ZBTB7A ZBTB8A ZC2HC1A ZC3H12A ZC3H13 ZC3H14 ZC3H6 ZC3HAV1 ZCCHC17 ZCRB1 ZDHHC12 ZDHHC22 ZEB1 ZEB2 ZFAND6 ZFHX3 ZFHX4 ZFP14 ZFP36 ZFP36L1 ZFP36L2 ZFP90 ZHX1 ZIC1 ZIC4 ZKSCAN1 ZMAT2 ZMYM2 ZNF138 ZNF219 ZNF22 ZNF24 ZNF253 ZNF267 ZNF292 ZNF3 ZNF302 ZNF322 ZNF326 ZNF331 ZNF385B ZNF385D ZNF397 ZNF423 ZNF428 ZNF429 ZNF462 ZNF493 ZNF532 ZNF536 ZNF566 ZNF605 ZNF608 ZNF638 ZNF677 ZNF680 ZNF704 ZNF711 ZNF738 ZNF787 ZNF793 ZNF821 ZNF827 ZNF830 ZNF883 ZNF91 ZNFX1 ZNHIT1 ZNHIT3 ZRANB2 ZSCAN18 ZSWIM6 ZYX

Column: 12967_2023_4211_MOESM7_ESM.xlsx-MSMB_reg_UMAP_DEG-Cluster_15
Genes (847): AAK1 ABCD4 ABRACL ACAP1 ACTB ACTG1 ACTR3 ADGRE5 AHI1 AHNAK AKAP13 AKAP9 AKNA AKR1A1 ALOX5AP AMER2 ANAPC11 ANAPC16 ANKRD44 ANXA1 ANXA11 ANXA2 ANXA6 AP1S2 AP5M1 APBB1IP APC APEX1 APOBEC3G APPL2 APRT ARHGAP15 ARHGAP30 ARHGAP45 ARHGAP9 ARHGDIB ARHGEF1 ARHGEF12 ARID4A ARID5B ARK2C ARL3 ARL4C ARL4D ARL6IP1 ARL6IP5 ARPC1A ARPC1B ARPC2 ARPP19 ASRGL1 ATF7IP2 ATM ATOX1 ATP1B1 ATP1B3 ATP2B1 ATP5F1A ATP5MJ ATP5PF B2M B3GALNT2 BARHL1 BASP1 BAZ2B BCL11B BCL2 BEX1 BEX2 BEX3 BEX4 BICD1 BIN1 BIN2 BIRC3 BIRC5 BNIP3L BOD1 BRD3 BRD8 BSG BST2 BTG1 BTG2 BTN3A2 C1orf35 CA4 CACNA2D1 CADM1 CADM3 CADPS CALD1 CALM2 CAMK4 CAMTA1 CAP1 CARD16 CASP4 CASP8 CAST CBLN1 CBX1 CBX3 CBX5 CCDC85B CCDC88C CCL4 CCL5 CCND2 CCND3 CCNG2 CCNI CCNL1 CCR7 CD2 CD24 CD247 CD27 CD37 CD3D CD3E CD3G CD44 CD48 CD52 CD53 CD55 CD63 CD69 CD7 CD74 CD81 CD8A CD8B CD96 CD99 CDC42BPA CDC42SE1 CDC42SE2 CDO1 CDV3 CELF2 CELF4 CEMIP2 CENPW CEP15 CEP170 CFLAR CHD4 CHD7 CHD9 CHGB CHN2 CIB1 CIRBP CISD1 CKB CKLF CKS1B CLEC2B CLEC2D CLIC1 CLPTM1L CNN2 CNOT6L CNTN1 CNTNAP2 COA3 COL27A1 COPRS COPS6 CORO1A COTL1 COX20 COX6A1 COX7A2 COX8A COXFA4 CPE CPLX3 CRABP2 CREM CRIP1 CRMP1 CRYBG3 CSNK2B CST3 CST7 CTSC CTSS CTSW CUX1 CXADR CXCR4 CXXC5 CYBA CYLD CYTH1 CYTIP DACH1 DBN1 DCAF7 DCBLD2 DCTN3 DDAH2 DDIT4 DDX31 DDX3X DDX3Y DEK DGKZ DHPS DMD DNAJB1 DOCK10 DOCK8 DOK2 DPYSL3 DPYSL4 DRAXIN DST DUSP1 DUSP2 DUSP4 DUT DYNC2I1 DYNC2I2 DYNLL1 DYNLT1 EEF1B2 EEF1D EHMT2 EID1 EIF1 EIF1AX EIF1B EIF4E ELAVL2 ELF1 EMB EMC4 EML4 EMP3 EN2 ENAH ENO2 EOMES EPS8 ERH ESD ESRRG ETS1 ETV1 EVI2B EVL EXOC5 EZR FAM107B FAM229B FAU FCMR FGD4 FGFR1OP2 FKBP11 FKBP3 FKBP5 FLNA FLOT1 FMNL1 FNBP1L FOSB FOXP1 FSCN1 FXYD5 FYB1 FYN FZD3 GABRB3 GABRG2 GADD45B GADD45G GADD45GIP1 GCC2 GCSH GET1 GGH GIMAP1 GIMAP4 GIMAP7 GINS2 GLIPR1 GLRX GLS GMFG GNB3 GNG5 GNLY GNPTAB GPATCH2L GPC6 GPM6A GPR155 GPR171 GPR183 GPRIN3 GPSM2 GPSM3 GPX4 GRIA2 GSK3B GSTK1 GSTM3 GTF2I GTF3A GYPC GZMA GZMH GZMK GZMM H2AZ1 H3-3A H3-3B H4C3 HACD3 HCLS1 HCST HDAC2 HERPUD1 HES6 HLA-A HLA-B HLA-C HLA-DPA1 HLA-DPB1 HLA-DRA HLA-DRB1 HLA-E HLA-F HLTF HMGB1 HMGB3 HMGN1 HMGN2 HMGN3 HNRNPA0 HNRNPA1 HNRNPC HNRNPL HNRNPR HOOK2 HOPX HPCA HSBP1 ICAM3 ID2 IDH1 IDS IFI16 IFITM2 IFT22 IFT81 IFTAP IGDCC3 IGSF21 IKZF1 IKZF3 IL2RG IL32 IL6ST IL7R IMPG2 IP6K2 IQGAP1 IQGAP2 IRF1 IRF3 ISG15 ISG20 ITGA4 ITGB2 ITK ITM2A ITSN1 ITSN2 JAK1 JPT1 JUN JUNB JUND KCNA5 KDM1A KHDRBS2 KIF1A KIF1B KIF3A KLF13 KLF2 KLF6 KLF9 KLHDC2 KLHL23 KLRB1 KLRD1 KLRG1 KPNA3 LAPTM4B LAPTM5 LAT LBH LCK LCP1 LEMD1 LEPROTL1 LGALS3BP LHFPL6 LHX1 LIMD2 LITAF LMO7 LRRFIP1 LSM3 LSM4 LSP1 LTB LUC7L3 LY6E LYAR LYRM2 MAB21L1 MACROH2A1 MACROH2A2 MAGED2 MAGEF1 MAP1B MAP2 MAP3K13 MAPK6 MARCKS MARCKSL1 MBIP MBNL1 MBP MCL1 MCUB MDK MED19 MEX3A MFAP4 MFNG MGAT4A MIB1 MIMS2 MLF2 MLLT11 MLLT3 MMD MRPL51 MSI1 MSN MSRB2 MT2A MYEF2 MYH9 MYL12A MYL6B MYO10 MYO1F MYT1L MZT1 NALF1 NCAM1 NCOR2 NDN NDRG2 NDUFA5 NDUFB11 NDUFB7 NDUFC1 NDUFC2 NDUFS5 NEUROD1 NEUROG1 NFIB NFIC NFKBIA NFKBIZ NHERF1 NHP2 NKG7 NME1 NOP53 NOVA1 NR3C1 NR4A2 NREP NRN1 NRXN1 NSG2 NSRP1 NT5C3B NUCKS1 NUDT1 NUDT3 OLFM1 OPTN ORC6 OSTF1 OTX2 OXNAD1 PABPC1 PABPN1 PAFAH1B3 PAIP1 PARP14 PARP8 PBXIP1 PCBP4 PCDH9 PCLAF PCMT1 PDCD4 PDCL PDE3B PEBP1 PEG10 PFDN2 PFN1 PGRMC1 PHACTR2 PHF14 PHIP PHLDA1 PHPT1 PIK3IP1 PIK3R1 PIP4K2A PKIA PKIG PKM PLAAT4 PLAC8 PLEKHA5 PLP2 PMAIP1 PNRC1 PODXL2 POLR2I PPFIA2 PPIL4 PPP1R12A PPP1R15A PPP1R2 PPP2R5C PRDM1 PRDX1 PRDX2 PRF1 PRKCB PRKCH PRL PRMT1 PRRC2C PSMB1 PSMB3 PSMB5 PSMB8 PSMB9 PSMD14 PSME1 PTGER4 PTMA PTMS PTPN7 PTPRC PTPRE PYHIN1 RAB8B RAC2 RALYL RAP1A RAP1B RASGRP2 RBBP4 RBFOX2 RBP1 RBX1 RCAN3 RCN2 RCSD1 RDX REL RELN RERE RESF1 REV3L RGCC RGS1 RGS10 RGS19 RHEB RHOBTB3 RHOF RHOG RHOH RIC3 RIPOR2 RNASET2 RNF125 RNF149 RNF166 RNF19A RNF213 RNF5 RORA RPH3A RPL10 RPL11 RPL12 RPL13 RPL14 RPL18 RPL18A RPL19 RPL21 RPL23A RPL26 RPL27A RPL28 RPL29 RPL3 RPL30 RPL31 RPL32 RPL35 RPL35A RPL36 RPL36A RPL36AL RPL37 RPL39 RPL41 RPL7A RPL8 RPLP1 RPLP2 RPS12 RPS14 RPS15A RPS16 RPS18 RPS19 RPS2 RPS20 RPS21 RPS23 RPS24 RPS25 RPS27 RPS27A RPS28 RPS29 RPS3 RPS4X RPS4Y1 RPS6 RPS7 RPS8 RPSA RSRP1 RTF1 RTN1 RTN3 RTN4 RUNDC3A RUNX3 S100A11 S100A4 S100A6 S1PR4 SAMHD1 SAMSN1 SARAF SAT1 SCARB2 SCD5 SCG3 SCOC SDCCAG8 SDR39U1 SELL SEMA4D SEPTIN1 SEPTIN6 SERF2 SERPINB1 SERPINF1 SERTAD1 SEZ6L2 SH3BGRL3 SH3KBP1 SIAH1 SKAP1 SKP1 SLA SLC25A4 SLC29A4 SLC2A3 SLC38A2 SLC8A1 SLFN5 SLIRP SMAD5 SMAP2 SMARCA4 SMARCB1 SMARCE1 SMC2 SMCHD1 SMS SNRPD1 SNRPE SNRPN SOX11 SOX4 SP100 SPATS2 SPATS2L SPN SPOCK2 SRGN SRP14 SRP9 SRRM3 SRRM4 SSTR2 ST18 STAT4 STK17A STK17B STK4 STMN1 STMN2 STMP1 STRAP STX3 SUDS3 SUMO2 SVBP SYNE1 SYP SYPL1 SYTL3 TAF7 TAGLN2 TAPBP TBC1D10C TBCA TC2N TCEAL2 TCEAL4 TCEAL9 TCF4 TCF7 TDRD9 TGFB1 TIGAR TJP1 TLCD3B TLE4 TLN1 TMC6 TMEM108 TMEM123 TMEM237 TMSB15A TMSB4X TNFAIP3 TNFAIP8 TNFRSF1B TNPO1 TPI1 TPT1 TRAF3IP3 TRAPPC10 TRAT1 TRIM38 TRPM3 TSC22D1 TSC22D3 TSHZ3 TSPAN3 TSPO TSPYL2 TSTD1 TTC3 TTR TUBA1A TUBA1B TUBA4A TUBB TUBB2A TUBB2B TUBB4B TULP1 TXNIP UBE2E3 UBE2V2 UBE3A UCHL1 UCP2 UNC119 UNCX UPP1 UQCRQ UTRN VAMP8 VBP1 VIM VPS72 VSIR WASF1 WASF2 WIPF1 XBP1 YBX1 YPEL2 YPEL5 YWHAE YWHAG YWHAQ YWHAZ ZAP70 ZBTB1 ZBTB20 ZC3H14 ZC3HAV1 ZFP36 ZFP36L1 ZFP36L2 ZIC1 ZIC4 ZNF302 ZNF331 ZNF428 ZNF462 ZNF704 ZNF91
